Paper: PMC10603195 (part 2 of 12)
Gene lists read by software from the paper's tables and supplementary files (Rummagene). Names were converted to human gene symbols, whatever the organism studied; row order is not kept.

Column: DataSheet5.xlsx-DEGs_ontology-Unnamed_16
Caption: Click here for additional data file
Genes (358): ABCA12, ACOT8, ADAM17, ADAMTS1, ADARB1, AGPAT3, AKAP13, AKT3, ANKFY1, AP1S2, AP1S3, APLP2, ARHGAP21, ARHGAP24, ARHGAP5, ARID1A, ARL6IP5, ARPIN, ATF3, AURKA, BACH1, BAIAP2L1, BAK1, BAMBI, BBC3, BBS5, BCL10, BCL2L11, BCL3, BID, BMP2, BMP4, BOK, BRCA1, BTRC, CAPN2, CAPN5, CAPNS2, CASP10, CASP4, CASP7, CASP8, CCNB1, CCNB2, CCND1, CCNF, CCT5, CD36, CDC34, CEP250, CHEK1, CHML, CHMP2B, CHUK, CLDN4, CNN2, CNOT6L, CNTRL, COG5, COG8, COL1A1, CORO1C, CRKL, CSNK1E, CUL4A, DACT1, DAG1, DAXX, DCAF1, DDA1, DDX17, DENND6A, DHX33, DHX36, DKC1, DLGAP5, DNAJB2, DPYSL2, DTX3L, DUSP4, DVL1, DYNLL1, DYNLL2, E2F2, ECE1, ECT2, EGFR, EIF2AK4, ELK3, ELK4, EP300, EPHA4, EPHB2, EREG, ESR1, ESRRA, ETS1, EZR, FA2H, FAM53B, FBXO22, FBXO5, FGF2, FLCN, FOXO1, FOXO3, FURIN, FUT1, FXR2, FYN, FZD7, GATA3, GCNT2, GJA1, GLI1, GLUL, GNAI1, GNG2, GOLGA1, GOLGA2, GPER1, GRB10, GSN, GTF2F2, HDAC7, HDAC9, HELZ2, HERC2, HERC4, HINT2, HOMER3, HOXA5, HOXA7, HSF1, HSPG2, IER3, IFT80, IL12A, IL6, IL6R, ING1, ING4, INPP5J, ITCH, ITGA6, ITGAV, ITGB8, KIAA1549, KIF13B, KIF5B, KLF4, KPNA4, LAMC2, LARP1B, LDLRAP1, LRP6, MAEA, MAFG, MAP2K4, MAP2K6, MAP3K13, MAP3K7, MAP3K9, MAP4K4, MAPK12, MAPK7, MBNL1, MCL1, MDK, MECOM, MED1, MED10, MED18, MED30, MEF2A, MEF2C, MEN1, MLST8, MLYCD, MMP1, MMP9, MRAP2, MRTFA, MT2A, MYBBP1A, MYC, MYH9, MYL12A, MYL12B, MYO6, NAMPT, NANOS1, NCBP2, NCK2, NCSTN, NEDD4L, NHLRC3, NOB1, NOP10, NPAS2, NR3C1, NR4A1, NSMCE3, NUF2, NUP133, PDCD10, PDCD6IP, PDE8A, PEA15, PEG10, PGF, PGRMC2, PHLDA1, PIAS1, PIAS4, PIK3C2A, PIM1, PIP4K2A, PIP4K2C, PIP5K1A, PKMYT1, PLCG1, PLK3, PMAIP1, PMEPA1, POT1, PPP1R13L, PPP2CA, PPP2CB, PPP2R1B, PPP2R5A, PPP2R5D, PPP4R1, PPP6R1, PRDX1, PRKACA, PSEN1, PSMB7, PSMD1, PSMD2, PSMD5, PSMD7, PSMD8, PSME3, PSRC1, PTK2, PYCARD, RAB6A, RAB8B, RANGAP1, RARA, RASGRF2, RFFL, RHOB, RHOBTB2, RNASE7, RND1, RNF19A, RNF4, RPS17, RPS6KA1, RPS6KA2, RPS6KA3, RPTOR, RRAS, RREB1, RTN4, RXRA, SCAI, SCARA3, SDCBP, SERP1, SESN2, SETX, SH3GLB1, SH3RF1, SHB, SHH, SIN3B, SIPA1L1, SLC5A3, SLC9A1, SMARCA4, SMARCC1, SNAI2, SNAP23, SNRNP70, SNX25, SOCS1, SOX15, SOX4, SOX9, SPRED1, SPRY2, SPTAN1, SPTBN1, ST3GAL6, STAM2, STK10, STK11, STK24, STK3, STK38L, STMN1, STON2, SYDE1, TAB1, TAB2, TCF12, TCP1, TEAD1, TENT4A, TFAP4, TGM1, TIAM1, TIMP1, TIRAP, TM7SF2, TMED7, TMEM129, TNF, TNFRSF19, TNFSF10, TNS4, TP53AIP1, TP53BP2, TP53INP1, TRAF3, TRIM21, TRIM3, TRIM8, TUBA1A, TUBA1B, TUBB2A, TWF1, UBC, UBE2L6, UBE3A, USP7, VANGL1, VAV3, VEGFA, VPS35, VTI1A, WASL, WLS, WNT6, WWTR1, YWHAQ, ZBTB7A, ZC3H12A, ZDHHC18, ZFP36, ZFP36L1, ZFP36L2, ZFYVE26, ZNF18, ZNF281

Column: DataSheet5.xlsx-DEGs_ontology-Unnamed_17
Caption: Click here for additional data file
Genes (361): ABR, ACTG1, ACTR1A, ACVR1, ADAM17, AGR2, AKT3, ALDH3A2, AP1S2, AP1S3, APH1B, APLP2, AREG, ARFIP2, ARHGAP1, ARHGAP17, ARIH2, ARL6IP5, ARPC5, ARRDC3, ASXL1, ATF4, ATG5, AXIN1, BAIAP2L1, BAK1, BBS4, BCL2, BCL2L1, BCL7B, BID, BMF, BMP2, BMP4, BRD2, BTRC, CAPN2, CAPN5, CARD10, CASP1, CASP10, CASP2, CASP3, CASP6, CASP7, CASP8, CCDC88A, CCNB1, CCND1, CCT2, CCT4, CCT6A, CDH2, CDK1, CDK2, CDK7, CDK9, CEP250, CEP70, CEP72, CHEK1, CHMP4C, CHUK, CLASP2, CLCF1, CNOT6L, CNTN1, COG4, CREB1, CREB3L4, CRKL, CSNK2A1, CTNNB1, CYLD, CYP1B1, CYP27B1, DAG1, DAXX, DDA1, DDIT4, DENND2C, DENND5A, DHX36, DNAJB2, DOCK7, DPF3, DUSP10, DUSP4, DUSP5, DVL3, DYNC1LI1, DYNLL1, DYRK1A, E2F3, E2F4, E2F7, ECT2, EGFR, ELK4, EMD, EMILIN1, ENC1, EOMES, EP300, EPC1, EPHA4, EPHB2, EPHB4, EPSTI1, ERBB2, ESPL1, EVA1A, FBXO5, FBXW11, FGF2, FLCN, FLNA, FLNB, FMNL2, FOS, FOXA2, FRAT1, FYN, G3BP2, GAREM1, GJA1, GLI3, GNG5, GOLGA1, GPBP1, HDAC7, HELZ2, HENMT1, HERC3, HIF1A, HNRNPC, HOXA5, HSPA8, IER3, IKZF5, IL12A, IL13RA2, IL18, IL1B, IL36B, IL6R, IPO7, IRF1, ISM1, ITGA6, ITGAV, ITGB6, KCTD6, KDSR, KIF1C, KMT5A, KMT5B, KPNA1, KPNA4, LARP1, LARP1B, LIMK2, LPXN, LRP6, MAF, MAFF, MAP2K1, MAP2K3, MAP2K4, MAP3K7, MAP3K8, MAP4K4, MAPK13, MAPK14, MAPK3, MAPK8, MBTD1, MDK, MED10, MED13, MED17, MEF2A, MEF2C, MEF2D, MEN1, MICALL1, MKI67, MLST8, MMD, MMP3, MT2A, MTA3, MYBBP1A, MYC, MYD88, MYH10, NAV3, NCBP2, NCK2, NCOA2, NEK2, NEURL1, NFKBIA, NFRKB, NKX3-1, NR3C2, NR4A2, NRAS, NSF, NSMCE2, NUF2, NUP160, NUP210, OPHN1, OXSR1, PARP1, PCBP2, PDCD6IP, PDK2, PGRMC2, PHLDA2, PHLDA3, PIM1, PIP4K2A, PIP4K2C, PITX2, PLCG1, PMEPA1, POLR2L, POPDC1, PORCN, PPARG, PPM1F, PPP2CB, PPP2R1B, PPP2R5A, PPP2R5B, PPP2R5D, PPP3CC, PPP4R1, PPP6R3, PRDX1, PRICKLE1, PRKCD, PRKCI, PRMT1, PSMB7, PSMD2, PSMD5, PSMD7, PSMD8, PSME4, PTK2B, PTPN2, PTPRG, PTTG1, PYCARD, RAB8B, RAC2, RACK1, RANGAP1, RAP1B, RBCK1, RBPJ, RECQL5, RELA, RELB, REST, RFX2, RGS7, RIOK2, RIPK2, RNF19A, RNF216, RNF5, ROBO1, RPGRIP1L, RPL17, RPL9, RPS17, RPS27A, RPS6KA1, RPS6KA2, RPUSD2, RRAS, RTN4, RUNX1, SACK1D, SAPCD2, SBF1, SESN2, SETX, SGPL1, SH3GL1, SIK1, SKP2, SLC39A8, SLC9A1, SMAD4, SMARCA2, SOCS1, SOX2, SOX4, SOX9, SPDL1, SPOPL, SPRED1, SPRY1, SPTAN1, STARD4, STK11, STMN1, SULT1E1, SYAP1, TAF13, TATDN2, TBC1D14, TCP1, TFDP2, TFG, TGM1, THAP1, THBS1, TIAM1, TLN1, TMEM250, TNF, TNFSF10, TP53, TRA2B, TRAPPC2L, TRIM21, TRIM26, TRIM6, TRIM65, TUBB2A, TUBB6, TXN2, UBASH3B, UBC, UBE2D1, UBE2E1, UBE2R2, UBE3A, UBE3B, UNC13B, USP3, USP4, VANGL2, VEGFA, VPS35, WLS, WNT5B, WNT7B, YWHAQ, YY1, ZC3H12A, ZFP36, ZFP36L2, ZNF19, ZNF282

Column: DataSheet5.xlsx-DEGs_ontology-Unnamed_18
Caption: Click here for additional data file
Genes (357): AAMP, ABL1, ACAD10, ACTG1, ACTN4, ACTR1A, ACVR1, AKT3, AKTIP, AMOTL2, ANKFY1, AP1S2, AP5S1, APC2, ARFIP1, ARFIP2, ARHGAP21, ARHGDIA, ARRDC4, ATXN7L3, AURKA, AXIN1, BAG6, BAK1, BATF2, BBS2, BBS4, BBS7, BCAP31, BCR, BEND3, BID, BTRC, CAPN1, CAPN2, CASP10, CASP2, CASP3, CASP7, CASP8, CCDC85B, CCNB1, CCND1, CCT4, CCT5, CCT7, CCT8, CD2AP, CD36, CDK2, CDK8, CELSR1, CEP72, CERS3, CHEK1, CHMP4C, CHUK, COG3, COG5, CORO1C, CREB1, CREB3L4, CREBBP, CSNK2A1, CSNK2A2, CTNNB1, CYP1B1, DAAM1, DACT1, DAG1, DCAF1, DDX17, DDX39B, DHX15, DHX58, DLL4, DNM1L, DPF3, DRG1, DTX4, DUSP10, DUSP4, DUSP5, DVL1, DYNC1H1, DYNLL2, EGFR, EIF2S1, EP300, EPC1, EPHA3, EPHA4, EPHB2, EPHB3, ERBB2, ERCC4, EREG, ETF1, ETS1, EXOC8, EXOSC4, F3, FBXO22, FBXO5, FBXO9, FER, FGD4, FLCN, FLNA, FLOT2, FNTA, FOS, FRAT1, FUT1, FXR1, FYN, GADD45A, GCNT2, GLI3, GNG2, GNG4, GPER1, HBEGF, HDAC9, HERC4, HLTF, HOXD10, HSF1, HSPD1, HUS1, ICAM1, IER5, IL12A, IL36B, IL6, IL6R, IL6ST, IRF3, ITCH, ITGA5, ITGAV, KAT7, KIF13B, KIRREL1, KPNA4, KREMEN2, LDLR, LIMCH1, LZTFL1, MAP2, MAP2K1, MAP2K3, MAP2K4, MAP2K6, MAP3K2, MAP3K20, MAP3K7, MAP6, MAPK3, MAPK7, MAPK8, MBD1, MCL1, MEF2A, MEF2C, MEN1, MFHAS1, MINK1, MLST8, MMP1, MRTFA, MTA1, MYC, MYH9, MYL12B, NANOS1, NCOR2, NDEL1, NEK2, NFIB, NFKB2, NFRKB, NHLRC3, NKX3-1, NOCT, NR1H2, NRAS, NRG1, NSF, NSMCE3, NUCLEOLIN, NUDT16, NUP133, NUP88, OPHN1, PAQR3, PAQR8, PARP4, PCBP2, PDK2, PFDN1, PHLDA3, PICALM, PIM3, PIP4K2A, PIP4K2B, PIP5K1A, PKD1, PLA2G4A, PLAU, PLCG1, PLEKHN1, PMAIP1, PMEPA1, POLB, PORCN, POT1, PPFIA1, PPP1R13L, PPP2R1B, PPP2R5B, PPP2R5D, PPP3CC, PPP3R1, PPP6R1, PRELID3A, PRKACA, PRKCD, PRKCI, PRKCQ, PSMD2, PSMD5, PSMD7, PSMD8, PTBP2, PTK2, PTPN1, PTTG1IP, QSOX1, RAB2A, RAB2B, RAB6A, RAC1, RAC2, RACGAP1, RACK1, RAG1, RANGAP1, RAP1B, RAPGEFL1, RBBP8, RFX3, RHOG, RIOK1, RIOK2, RIPK2, RNF111, RNF139, RNF152, RNF19A, RNF2, ROBO1, RPS27A, RPS6KA1, RPS6KA2, RPS6KA3, RRAGA, RUNX1, RXRA, SACK1B, SAPCD2, SFMBT1, SFN, SFR1, SH2B3, SH3BGRL3, SH3GL1, SH3GLB1, SIRT1, SKP2, SLC16A2, SLC2A8, SLC39A8, SLFN11, SMAD3, SMAD4, SNAP23, SNAPC1, SORD, SOSTDC1, SOX15, SOX2, SOX4, SOX7, SOX9, SPDL1, SPOCD1, SPTLC2, ST3GAL2, STARD5, STIP1, STK11, STRN, STX5, SYNGAP1, TAB1, TACC3, TCF7L2, TCP1, TESK1, TFG, TGFB2, TGFBR1, TGFBR2, THBS1, TLE3, TM9SF4, TMED7, TMEM9, TNF, TNFRSF10B, TNPO1, TP53BP2, TRAF2, TRAPPC2L, TRIB3, TRIM21, TRIM26, TRIM29, TRIM3, TRMT6, TSPAN12, UBC, UBE2E1, UBE2Q2, UBE2Z, UBE3B, UBE4B, VANGL1, VANGL2, VAV3, VPS35, VPS37C, VPS72, VRK2, WASL, WDR91, WEE1, WNT3, WNT4, WNT5A, WNT5B, ZC3H12A, ZFP36, ZMYM3, ZNF207, ZNRF1

Column: DataSheet5.xlsx-DEGs_ontology-Unnamed_19
Caption: Click here for additional data file
Genes (363): ACTG1, ACVR1, ADNP2, AGR2, AKT1S1, AKT3, AMOTL1, ANXA8, AP1S3, APH1B, ARFGAP3, ARFIP2, ARHGAP1, ARHGAP5, ARHGEF17, ARHGEF35, ARIH1, ARL11, ARL13B, ARL6IP5, ARPIN, ATP6V1G1, BAIAP2L1, BBS4, BCL2L11, BCL9L, BID, BMF, BMP2, BOK, BRD4, BTRC, BUB3, CAPN1, CASP1, CASP2, CASP3, CASP8, CBX8, CCND1, CCT3, CCT4, CCT7, CCT8, CD36, CD59, CDC25C, CDC34, CDH1, CDK1, CDK5R1, CEP192, CEP250, CEP68, CEP97, CERS3, CHAC1, CHEK1, CHMP4B, CHUK, CLASP2, COG2, COG4, CORO1C, CREB1, CREB3L2, CREB3L4, CREBBP, CRIPT, CRKL, CSNK2A1, CTSH, DAAM1, DACT1, DAPK3, DAXX, DBN1, DDX17, DFFB, DHX36, DKK1, DNAJB2, DPYSL2, DUS3L, DUSP10, DUSP19, DUSP4, DVL1, DYNC1LI1, DYNC1LI2, DYNLL1, DYNLL2, E2F2, ECT2, EFHD2, EFNA5, EFNB2, EGFR, EIF4EBP1, ELK4, EMILIN1, EML4, ENC1, EP300, EPC1, EPC2, EPHB2, EPHB3, EPS15, EPSTI1, ERBB2, ERCC1, ERN1, ETS1, FADS1, FBXO22, FBXO5, FBXO9, FBXW11, FGF5, FLCN, FLNA, FLOT2, FOS, FOSL1, FRAT1, FRS2, FXR2, GAB2, GBP1, GBP6, GJA1, GNA12, GPER1, HDAC9, HDGFL2, HERC3, HERC4, HIC1, HIF1A, HTATIP2, IER3, IFRD2, IL11, IL23A, IL33, IL4R, IL6R, ITGAV, ITGB6, JAG1, JMJD6, KAT7, KCTD10, KCTD5, KIF1B, KITLG, KPNA4, KSR1, LCP1, LDLRAP1, LEMD3, LIMCH1, LRP6, MAEA, MAF, MAP2K1, MAP2K3, MAP2K4, MAP2K6, MAP2K7, MAP3K7, MAPK14, MAPK3, MAPK7, MAPK8, MAPRE1, MARK3, MCL1, MDM4, MED1, MED30, MEF2A, MEF2C, MEN1, METTL3, METTL4, MFSD2A, MLST8, MMP3, MOAP1, MT2A, MYC, MYH10, NCBP2, NCK2, NCOA2, NEK2, NEURL1B, NFIL3, NFKB1, NFKBIA, NHLRC3, NLRP3, NR5A2, NSF, NSMCE3, NUDT12, NUDT16, NUP133, OPHN1, PAQR7, PARD6A, PCF11, PER1, PFDN1, PFDN2, PHLDA3, PIP4K2A, PIP4K2B, PIP4K2C, PLAUR, PLCG1, PLK1, PLK2, PLK3, PMEPA1, PMVK, POFUT1, POM121C, POT1, PPARA, PPM1F, PPP2R1B, PPP2R5A, PPP3CA, PPP3CC, PPP6R3, PRKCD, PRKCI, PRKCQ, PRMT7, PROC, PSMD2, PSMD5, PSMD7, PSME3, RAB2B, RAB8B, RAC1, RACK1, RAP1A, RARA, RBBP4, RBL1, RCHY1, RELA, RELL1, RFX1, RHBDF2, RHOC, RHOG, RHPN1, RICTOR, RIOK1, RNF111, RNF138, RNF152, RNF19A, RNF217, RNF26, RPS27A, RPS6KA1, RRAGA, RRP12, RRP8, RUNX1, RUNX2, SAPCD2, SDC1, SEC31A, SEC63, SERPINF2, SERTAD1, SESN3, SHH, SIRT1, SKI, SKIL, SKP2, SLC6A2, SMAD2, SNAI2, SOX15, SOX4, SOX7, SOX9, SPDL1, SPTAN1, SRFBP1, STARD3NL, STIP1, STMN1, STX5, SYTL1, TAF11, TBX2, TEAD1, TFG, TGFB1, TGFB2, TGFBR3, TGM2, THBS1, TIAM1, TJP1, TLK2, TMEM138, TNFRSF10A, TOPBP1, TP53BP2, TP73, TPM1, TRA2B, TRAF1, TRAF2, TRAF3, TRAF4, TRIM21, TRIM5, TRIM6, TUBA1A, TUBA4A, UBC, UBE2B, UBE2S, UBE2Z, UBTF, UBXN7, USP7, VAPA, VAV3, VCL, VEGFA, VPS35, VPS37A, VPS39, VRK2, WDR91, WDTC1, WLS, WNT5A, WWTR1, XRCC5, YTHDF2, YWHAQ, ZBED2, ZC3H12A, ZFP36, ZFYVE26, ZMYM4, ZNF281, ZNF282

Column: DataSheet5.xlsx-DEGs_ontology-Unnamed_20
Caption: Click here for additional data file
Genes (353): ACOD1, ACOT9, ACTN1, ACTN4, ACTR1A, ACVR1, AEN, AGFG1, ALDH3B1, ALG14, ANKFY1, ANXA1, AP1S3, ARC, ARIH1, ARIH2, ARL14, ARMC6, ASF1A, BATF3, BCL2, BCL2L11, BCL7B, BIRC2, BMF, BMP2, BTRC, CAPZA1, CASP1, CASP10, CAT, CCDC88A, CCNL2, CCT2, CCT5, CCT7, CCT8, CD44, CD55, CDC25C, CDC34, CDK1, CDK2, CEP192, CEP250, CEP72, CEP76, CERS4, CFLAR, CHAC1, CHMP7, CHUK, CIB1, CKAP2, CLASP2, CLDN4, CLU, CMTR1, CNPPD1, CNTRL, COG3, COG8, COPS2, CREB3L2, CREBBP, CSNK2A1, CSNK2A2, CSNK2A3, DAB2IP, DACT1, DAG1, DAPK3, DAXX, DCAF1, DDIT3, DDX56, DEDD, DENND2C, DHDDS, DNM1L, DOCK11, DPF3, DPYSL3, DRG1, DTX3L, DUSP10, DUSP4, DVL1, DVL3, DYNC1LI1, DYNLL1, DYRK1A, E2F3, ECT2, EFNB1, EGR1, ELOA, EMD, EME1, EMILIN1, EP300, EPHA4, EPHB2, ERC1, EREG, ERN1, FBXO22, FBXO5, FBXW4, FERMT2, FGF2, FGFR1OP2, FKBP4, FLNA, FLNB, FRS2, FRS3, FST, GAPVD1, GJA1, GLUL, GNG5, GPR176, GPX8, GRSF1, GSN, HERC3, HEXIM1, HIF1A, HMGN2, HOOK3, HOXA7, HSPA1L, IER3, IER5, IFRD2, IFT140, IFT57, IGF2BP1, IL12A, IL1R1, IL36B, IL6, IMPACT, INCENP, ING4, IPO5, IRAK1, ITGB8, JUN, KAT7, KIF1C, KIF21B, KPNA1, LARP1, LBR, LEMD3, LIMCH1, LRP6, MAK, MAML3, MAP1S, MAP2K4, MAP3K1, MAP3K4, MAP3K7, MAP4K4, MAPK12, MAPK3, MAPK8IP3, MAPKAPK3, MAPRE1, MDM2, MED1, MED10, MED9, MEF2A, MEF2C, MEN1, MFSD2A, MISP, MLST8, MRTFB, MTPN, MTSS1, MYC, NANOS1, NCBP2, NCOA2, NCOA6, NCSTN, NDEL1, NEK2, NEK7, NEURL1, NFKB2, NKX3-1, NLRP1, NOCT, NPM1, NR1H3, NR4A1, NSF, NUDT16, OCLN, PAG1, PAK2, PAQR3, PCBP2, PDE4B, PDK2, PDZD8, PEA15, PFDN2, PGRMC2, PIAS1, PIP4K2B, PIP4K2C, PKP1, PLCG1, PLEKHG5, PLEKHM3, PMAIP1, POLR3GL, PPARD, PPM1A, PPP2CA, PPP2R1B, PPP2R5A, PRELID3A, PRKACA, PRKCD, PRKCI, PRKCQ, PRPF38B, PSMD2, PSMD5, PSMD7, PSME3, PTK2B, PYCARD, RAB2A, RAB4A, RAC1, RACGAP1, RACK1, RANGAP1, RARA, RASSF1, RBBP8, RFX3, RHOG, RNF111, RNF19A, RNF20, RNF216, RNF41, RPA3, RPL36AL, RPS27A, RREB1, RTN4, RUNX1, SACK1B, SC5D, SEMA6B, SESN1, SESN2, SFMBT1, SIRT1, SKI, SKP2, SMAD3, SMAD4, SMARCA4, SMARCC1, SOCS1, SOX15, SOX2, SOX4, SOX6, SOX9, SPDL1, SPHK1, SREBF1, STAM2, STK11, STMN1, STOM, STX5, SUZ12, SWAP70, TAF4B, TANK, TAOK2, TAX1BP1, TCEANC2, TFAM, TFDP2, TGFB1, TGFB2, TGFBR1, TGM2, THBS1, TIAM1, TLE1, TMED7, TMEM109, TMEM14A, TNFRSF19, TNFSF10, TNPO1, TNS4, TP53, TP53BP2, TRAF1, TRAF3, TRIM16, TRIM2, TRIM21, TUBA4A, UBASH3B, UBC, UBE2E1, UBE2E2, UBE2T, UBTF, UFD1, UGCG, UNC13B, USP7, VEGFA, VHL, VPS35, VPS36, VPS37B, VPS37C, VPS72, WASL, WDR91, WLS, WNT4, WSB1, YTHDF3, YWHAQ, YY1, ZBTB7A, ZC3H12A, ZFP36L1, ZNF14, ZNF281, ZNF326, ZSWIM8

Column: DataSheet5.xlsx-DEGs_ontology-Unnamed_21
Caption: Click here for additional data file
Genes (339): ACER3, ACP6, ACTB, ACTN4, ACVR1, ADAM17, AKT3, ALG13, ANXA7, AP5S1, APH1B, ARHGAP5, ARHGDIA, ARHGEF16, ARHGEF19, ARHGEF37, ARRDC3, AXIN1, BBS7, BCAP31, BCL9L, BIRC2, BIRC3, BNIP3L, BOK, BTRC, CAPZA2, CASP1, CASP3, CASP6, CBLL1, CCDC85B, CCNA2, CCNB2, CCNL2, CCT4, CCT7, CCT8, CD2AP, CD44, CD59, CDH3, CDK1, CDK5R1, CDKL5, CEP250, CEP97, CHUK, CIRBP, CISH, CLASP2, CLIP1, CNTN1, COG2, COG3, COG8, CPT1A, CSNK1D, CSNK2B, CYP26B1, CYP39A1, DAG1, DAPK3, DAXX, DCAF1, DDX5, DLGAP5, DLL4, DMTN, DNAJB9, DUSP10, DUSP4, DVL1, DVL3, DYNC1LI1, DYNC1LI2, DYNLL2, E2F4, ECT2, EGR1, EID1, EIF4E, ELOC, ELOVL1, EMD, EMILIN1, EOMES, EPC1, EPC2, EPHA4, EPHB2, EPSTI1, ERBB2, ERCC6, EREG, FAM120B, FBXO9, FBXW11, FBXW4, FLCN, FLOT2, FOXF2, FRS2, FYN, FZD1, GADD45A, GIT1, GNG4, GNL3, GTSE1, HDAC7, HDGFL3, HERC2, HIP1R, HIPK1, HIPK3, HK2, HOXA7, HSPA1B, HSPA6, ICMT, IER3, IGFBP3, IL1B, IL36B, IL6R, INAVA, ITGAV, JAG1, JUNB, KIF13B, KIF1B, KIF21B, KLF4, KLHDC8B, KLHL22, KRT16, KRT5, LAMB3, LBR, LCK, LDOC1, LIG4, LIMCH1, LRIG1, LYN, MACROD1, MAEA, MAF, MAP2K1, MAP2K4, MAP2K7, MAP3K20, MAP3K7, MAPK13, MAPK3, MAPK8IP3, MAPKAPK2, MARK4, MDM2, MEF2C, MEN1, METTL3, MFSD2A, MIER2, MIMS2, MINK1, MISP, MMP1, MORC3, MYC, MYO6, NAA30, NAMPT, NANOS1, NCK2, NCOA2, NDEL1, NEK2, NEURL1, NFKBIA, NFRKB, NHERF1, NHLRC3, NOG, NOM1, NOP56, NRG1, NSF, NUDT12, NUP210, NUP50, NUP88, NUP98, OPHN1, OSBPL8, OVOL2, PARP1, PARP9, PDE4B, PDK2, PEX2, PIK3CA, PIP4K2A, PIP4K2C, PIP5K1C, PLEKHG3, PLK2, PLK3, PLXNA1, PMAIP1, PMEPA1, PPARG, PPIF, PPP2CA, PPP2R5B, PRDX1, PRKACA, PRKCD, PRKCI, PRKCQ, PRMT3, PROC, PSMD2, PSMD5, PSMD7, PSMD8, PSME4, PTPN2, RAB11A, RAB32, RABGGTB, RACK1, RANGAP1, RAP1A, RASGEF1B, RBCK1, REST, RFX2, RHOC, RHPN2, RICTOR, RIPK2, RNF111, RNF126, RNF217, RPL36AL, RPS27A, RPS6KA2, RPTOR, RRAS, RUNX2, RYBP, S100A10, SACK1A, SASH1, SBF1, SDCBP, SERPINB13, SERPINB3, SESN2, SFR1, SH3GL1, SH3GLB1, SHH, SIN3B, SLC38A2, SMAD4, SMARCC1, SNCA, SNW1, SOX6, SOX7, SOX9, SPATA13, SPRED1, SPRY2, SPTAN1, SREBF1, STARD3, STOX1, STRN, SUPT16H, SUPT20H, SYDE1, SYNGAP1, TAB3, TAF6L, TAF7, TAF9B, TCF12, TCF7L2, TEAD1, TFAM, TGFB1, TGFB2, TGFBR1, TGFBR2, TIMP1, TIRAP, TLE4, TMEM109, TMSB4X, TNPO1, TNS3, TOGARAM1, TP53, TPM1, TPM4, TRAF6, TRAPPC2L, TRIM3, TRIM5, TUBA4A, TWNK, UBC, UBE2Q2, UNC119B, UNC13B, USP2, USP4, USP5, USP7, VANGL2, VAV3, VPS35, VPS36, WLS, WNT4, WNT5A, WSB1, XRCC5, YWHAG, ZBED3, ZC3H12A, ZC3H14, ZFP91, ZNF169, ZNF608

Column: DataSheet5.xlsx-DEGs_ontology-Unnamed_22
Caption: Click here for additional data file
Genes (341): AAMP, ACOT11, ACOT8, ACSL1, ACTN1, ACTR3, ACVR1, AGFG1, AKT3, AKTIP, ALPK1, ANKFY1, ANKRD27, ANXA1, AP5S1, APC2, ARFGAP2, ARHGDIA, ARHGEF17, ARHGEF19, ARHGEF35, ARIH1, ARIH2, ARL6, ARPC2, ARRDC4, AXIN1, BAK1, BBS12, BBS4, BBS5, BCAS3, BCL2L11, BIRC3, BMF, BMPR1B, BNIP3L, BOK, BTRC, CAPN2, CASP1, CASP2, CASP3, CAV2, CBX6, CCDC88B, CCDC93, CCNB1, CCNL2, CCR3, CCT2, CCT5, CCT7, CD2AP, CD36, CDC34, CDH1, CDKN2C, CENPT, CEP192, CERS5, CH25H, CHEK1, CIRBP, CLIP1, CNOT4, CNTN1, CORO1A, CPT1A, CRABP2, CREB1, CREB3L2, CREBBP, CRK, CSNK1D, CSNK1G3, CSNK2A1, CSNK2A2, CSNK2A3, CSNK2B, CTNNA1, CTNNB1, CXADR, CYLD, CYP1B1, DAB2IP, DAPK3, DAXX, DEGS1, DKK1, DKK3, DLG5, DLL4, DMTN, DNAJA4, DOCK11, DONSON, DPF3, DTX3L, DUSP10, DYNC1LI1, DYNC1LI2, DYNLL2, EDAR, EDN1, EID2, EIF4E, EMD, EMILIN1, EMP2, EP300, EPHA4, EPHB3, ERBB2, ERCC2, EREG, ESRP2, FBXO5, FBXW11, FERMT2, FLOT2, FNBP1, FOXP1, FRS2, FRS3, FSCN1, GIT1, GPER1, GRHL2, GTF2F2, GTPBP4, HBEGF, HERC4, HGS, HMGN3, HNRNPA0, HOXA1, HOXA5, HSPA1A, IDH2, IGFBP3, IL18, IL1A, IL1B, IL1R1, IL1R2, IL36B, ILKAP, INO80C, JAG2, JUN, KAT6A, KAT7, KIF21B, KLF10, KMT5B, KPNA1, KPNB1, LBR, LCK, LDOC1, LIF, LIG4, LYAR, LYN, MAFB, MALT1, MAP2K1, MAP2K4, MAP2K6, MAP2K7, MAP3K7, MAPK3, MAPK7, MAPKAPK2, MAPRE3, MARK4, MCL1, MDM4, MED1, MEF2A, MEF2C, MEN1, METTL3, MEX3D, MID1, MIER1, MMP3, MMP9, MNAT1, MPRIP, MRTFA, MYC, MYLIP, NCBP3, NCSTN, NDEL1, NFRKB, NOG, NRG1, NRIP1, NUP133, NUP210, OFD1, OPHN1, OVOL2, PAAF1, PAFAH1B1, PAIP1, PAK2, PAQR3, PARP1, PDCD10, PDE5A, PDE8A, PFDN4, PFN1, PGF, PIBF1, PIP4K2A, PIP4K2B, PLAUR, PLEKHG3, PLK1, PLK3, PLXNA2, PPARA, PPP2CB, PPP2R1B, PPP2R5A, PPP2R5D, PRKCI, PRMT5, PSMD2, PSMD8, PSME3, PSME4, PTK2, PTPN1, PTPN11, PYCARD, RAB11A, RAB18, RAB4A, RAC1, RACGAP1, RACK1, RALGDS, RAP2C, RC3H1, RFFL, RFTN1, RFX3, RHOC, RHOG, RIC1, RICTOR, RIPK2, RNASE7, RNF19A, RNF217, RPL10, RPS27A, RPS6KA1, SDCBP, SEC31A, SESN2, SHH, SIAH1, SIRT1, SIRT6, SKP2, SLC7A8, SMAD2, SMAD3, SMARCC1, SMO, SMURF2, SOX4, SOX7, SPRED1, SPRY1, SREBF1, STK11, STK24, STOM, SUPT20H, TAB2, TAB3, TAX1BP1, TCF7L2, TEAD1, TET1, TFG, TGFB1, TGFB2, TGFBR3, TGIF1, TICAM1, TINF2, TLE1, TLE3, TMEM88, TMEM8B, TMSB4X, TNFRSF10B, TNFSF10, TNRC6A, TNS4, TP53, TPM3, TRAF2, TRAF6, TRAPPC2L, TRAPPC6A, TRIM21, TRIM26, UBC, UBE4B, UBQLN1, UIMC1, USP4, USP5, USP7, VAV3, VPS33A, VPS36, VPS37A, VRK2, WDR36, WNT3, WNT5A, WNT5B, WSB2, WWTR1, YAP1, YKT6, ZC3H12A, ZFP36, ZNF169, ZYG11B

Column: DataSheet5.xlsx-DEGs_ontology-Unnamed_23
Caption: Click here for additional data file
Genes (339): ABL1, ACOT13, ACSL1, ACTN1, ACTN4, ACTR2, ADAM17, ADAMTS1, AGFG1, AKR1C3, AKT3, ALG12, ALKBH4, ANKRD26, ANXA3, APLP2, ARFGAP3, ARHGDIA, ARHGEF18, ARIH1, ARIH2, ATAD3A, ATF4, ATP5MC2, BAIAP2L1, BAK1, BCL11A, BFAR, BID, BIRC5, BNIP3L, BORA, BRAF, BTRC, CAPZA1, CASP1, CASP2, CASP3, CBFB, CC2D2A, CCDC88A, CCNA1, CCND1, CCT4, CCT5, CD36, CD55, CDK5, CDK6, CDKN2A, CEACAM1, CEL, CEP76, CEP97, CHEK1, CHUK, CISH, CIT, CLASP2, CLDN4, CLIP1, COG3, COG5, CREB1, CREBBP, CRK, CSNK1D, CSNK1G2, CSNK2A1, CSNK2A2, CSNK2A3, CTNNBIP1, DACT1, DAPK3, DAXX, DDIT3, DDX17, DDX5, DLGAP5, DMTN, DPYSL3, DUSP1, DUSP5, DUSP9, DYNC1H1, DYNC1LI1, DYNC1LI2, EDN1, EGR1, EGR2, EID2, EIF2AK3, EIF4E, EP300, EPC1, EPHA4, EPHB2, EPSTI1, ERBIN, EREG, ESCO1, FBXO5, FGFR3, FLOT2, FNBP1, FOS, FRS2, FRS3, FST, FYN, GAB2, GAS1, GPER1, GPRIN1, GTPBP4, GTSE1, HERC3, HERC4, HIC1, HNRNPC, HNRNPH1, HOXA5, HOXA7, HSPA2, HSPA8, HUS1, IGFBP1, IGFBP3, IL15RA, IL18, IL1B, IRAK4, ITCH, ITGA2, ITGA3, ITGB8, JCAD, JUN, KCTD10, KDSR, KIF2A, KMT5A, KPNA1, KPNA4, KPNB1, LBR, LEMD3, LIMK2, LZTS3, MAML3, MAP2K1, MAP2K6, MAP2K7, MAP3K13, MAP3K20, MAP3K4, MAP3K7, MAPK3, MAPK8IP3, MAPKAPK2, MAPKAPK3, MBTPS1, MDK, MDM4, MED1, MEF2C, MEN1, MEX3D, MFSD2A, MID2, MINK1, MOAP1, MOB3A, MORC3, MPRIP, MRTFA, MTERF1, MYADM, MYC, MYL6, NAMPT, NCBP2, NCOA6, NEK2, NEK7, NEURL1B, NFE2L2, NFKB1, NHS, NKX3-1, NLRP1, NPM1, NRG1, NSF, NUMB, NUP133, NUP50, OFD1, PDE3A, PDE4B, PDK2, PFDN4, PFN1, PGF, PIAS4, PIP5K1A, PKP2, PLCB1, PLCG1, PLEKHA1, PLEKHG3, PLEKHG5, PLPP6, PLXNA1, PORCN, PPARG, PPP2R5D, PRELID1, PRKCD, PRMT2, PRNP, PRPF38B, PRPF40A, PSMD12, PSMD2, PSMD5, PSME3, PSME4, PTK2, PTK2B, PTK6, PTPN12, PUM1, PUS7, RAB2B, RAB32, RAB3GAP2, RABEP1, RAC1, RACK1, RASD2, RBCK1, RBM12, RBM22, RC3H1, RFFL, RFX3, RFX8, RHOB, RHPN2, RIC1, RIPK2, RMI2, RNF111, RNF19A, RNF41, ROCK2, RPS27A, RPS6KA2, RPTOR, SBDS, SBF1, SEC31A, SELENOS, SESN2, SF3A1, SF3B1, SH3GLB1, SH3PXD2A, SHOC2, SIN3B, SIRT5, SIRT6, SKP2, SMAD3, SMARCC1, SMURF1, SNCA, SOCS1, SOX15, SOX4, SOX9, SPHK1, SPRY4, SREBF1, STARD4, STAT1, STK26, STOM, SYNGAP1, TAB2, TBC1D10B, TCF12, TGFB1, TGFB2, TGFBR2, TGFBR3, TGIF1, TGIF2, TGM2, TIAM1, TICAM1, TIRAP, TJP1, TLE1, TMED7, TNFRSF10A, TNFRSF12A, TNIK, TNIP1, TP53, TRIM21, TRIM26, TUBG2, UBASH3B, UBC, UBE2B, UBE2E1, UBE2N, USP3, USP7, VBP1, VMA22, VPS37B, VPS37C, VPS39, VPS72, VRK2, WASF2, WLS, WNT10A, WNT5A, WNT7A, WSB1, YOD1, YWHAG, ZC3H12A, ZNF274, ZPR1

Column: DataSheet5.xlsx-DEGs_ontology-Unnamed_24
Caption: Click here for additional data file
Genes (325): ABL2, ACOX2, ACTN1, ACVR1, ADAM17, ADAM9, AKT3, AKTIP, ALG1, ALPK1, ANK1, ANXA1, AP1AR, APC2, APH1B, APLP2, ARHGDIA, ARHGEF17, ARHGEF19, ARHGEF37, ARHGEF39, ARIH1, ARL11, ATF4, ATG12, ATG5, ATG7, ATP6V1G1, ATXN7L3, BBS4, BBS7, BCL9L, BHLHA15, BID, BOK, BRAF, BTRC, CAMK2N2, CAPNS2, CAPZA2, CARD11, CC2D2A, CCND1, CCT3, CCT4, CCT5, CCT6A, CCT7, CDC42BPA, CDC5L, CDH1, CDKN2A, CFLAR, CHMP4C, CHUK, CLASP2, CLDN4, CLIP1, CLIP2, COG4, COG8, CPT1A, CREBBP, CSNK2A1, CSNK2A2, CSNK2A3, CTNNB1, CTSA, CTSH, CYREN, DAG1, DAPK3, DAXX, DDB2, DDIT3, DDIT4, DDX5, DHX15, DHX34, DKC1, DKK1, DUSP4, DUSP6, DYNC1H1, DYNC1LI1, DYNC1LI2, DYNLL1, DYRK1A, E2F4, ECT2, EDAR, EEF1A1, EGR1, EGR3, EID1, ELOVL7, EMILIN1, EML1, EP300, EPC1, EPC2, EPHA4, EREG, FAM53B, FBXO3, FBXW11, FEM1B, FLOT2, FNBP1, FOS, FOXF2, FRS2, FSCN1, FYN, FZD2, GAB2, GADD45A, GPRIN1, GRB10, GTPBP1, HERC2, HERC3, HLA-B, HMGA2, HTATIP2, IER3, IER5, IFT57, IGFBP3, IL1A, IL1R2, ILKAP, INCENP, INO80D, IRAK4, IRF1, ITGA5, JAG1, JUN, LARP4B, LDOC1, LIMCH1, LYN, MAFB, MAP3K20, MAP3K7, MAP4K4, MAPK3, MAPKAPK3, MAPRE1, MBTPS1, MCL1, MDK, MED1, MED8, MEF2C, MET, MID2, MMD, MMP9, MOB3C, MRTFA, MYLIP, NCOA2, NCOA6, NCSTN, NDEL1, NEDD4, NFKB1, NFKB2, NHLRC3, NKX3-1, NOTCH1, NR1D1, NRF1, NRG1, NSF, NUCLEOLIN, NUDT16, NUP133, NUP205, NUP210, NUP88, OCLN, ODC1, ODF2, OPHN1, OVOL2, PARP1, PDK2, PEX2, PGF, PHC2, PIK3CA, PIP4K2A, PIP4K2B, PIP4K2C, PITX2, PLAUR, PLEKHA5, PLK1, PLPP3, PLXNA4, POLR2L, PPP1R12A, PPP2R5D, PRKACA, PRKCD, PRKCI, PRMT1, PRMT2, PRMT5, PROC, PSMD12, PSME3, PSME4, PTPN12, PUM1, RAB10, RAB2A, RAB6A, RAB7A, RAC2, RACK1, RALGPS2, RANGAP1, RAP2A, RAP2B, RARA, RBL1, RC3H1, RELL1, RFFL, RFX7, RHOB, RPS27A, RPS6KA2, SEH1L, SERPINF2, SERTAD1, SF3A2, SHC1, SHISA5, SHPK, SHQ1, SKIL, SKP2, SLF1, SMAD2, SMAD3, SMAD4, SMARCC1, SMURF2, SOX4, SOX9, SPHK1, SPRY2, SPTBN1, STAM, STAT3, STX3, STX5, SUB1, SUPT16H, SZT2, TAB1, TAB3, TAF15, TAF2, TBC1D10B, TBC1D20, TET1, TGFB1, TGFBR1, TGFBR3, THAP1, THEM4, THOC5, TIAM1, TINF2, TLE1, TLE4, TNRC6B, TNS3, TOPORS, TOR1B, TOX, TP53, TP53BP2, TRAF1, TRAF2, TRAF6, TRAPPC1, TRAPPC4, TRIB1, TRIB3, TRIM29, TUBB, TWSG1, TYRO3, UBC, UBE2V2, UBE4B, UBXN7, USP2, UTP11, VAV3, VGF, WDR91, WLS, WNT5A, WNT5B, WWTR1, XBP1, YAF2, YWHAG, ZC3H12A, ZDHHC12, ZER1, ZHX3, ZNF17, ZNF467, ZNF638, ZPR1, ZXDC

Column: DataSheet5.xlsx-DEGs_ontology-Unnamed_25
Caption: Click here for additional data file
Genes (326): ABL1, ACOT7, ACTL6A, ACTN1, ACTN4, ADAM17, ADAM9, AKT3, ANK1, ANKRD28, ANLN, ANXA4, AP5B1, AP5S1, APH1B, ARHGDIA, ARHGEF16, ARHGEF17, ARHGEF18, ARIH1, ARL14, ATF4, BBS7, BCAP31, BIN1, BIRC2, BIRC5, BORA, BRAF, BTRC, CAMK2G, CARD10, CASP2, CAV2, CBFB, CBLL1, CBX4, CCNY, CCT4, CCZ1B, CDC25C, CDKN2C, CEL, CEP76, CHMP2B, CHMP4B, CHUK, CLDN14, CLDN4, CLIP1, CNPPD1, COG3, COG8, CREB1, CREB3L2, CSNK1D, CSNK2A2, CSNK2A3, CYP1B1, DAAM1, DAPK3, DBN1, DDIT3, DIMT1, DNAJA2, DPYSL3, DUSP4, DUSP7, DUSP8, DVL1, DYNC1LI2, EID2, EIF2AK3, EIF4E, EML4, EP300, EPC2, EPHA4, EPHB3, EPS15, ERAP1, ERCC4, ERCC5, EREG, ERN1, ETV5, EZR, F3, FADS1, FAM91A1, FBXW11, FDX1, FNBP1, FOS, FRS2, FRS3, FST, FYN, GADD45A, GAS6, GDF15, GNL3L, GPRIN1, GTF2F2, GTSE1, HERC2, HIC1, HIP1R, HOXA1, ID2, IER3, IFT57, IGFBP1, IGFBP3, IL12A, IL18, IL1R1, IRAK4, ITGAV, JAG1, JUN, JUNB, JUND, KAT7, KCTD15, KCTD5, KIF2A, KSR1, LAMB1, LBR, LCP1, LEMD3, LMO7, LYN, MAP2K3, MAP3K4, MAP3K7, MAPK14, MAPK3, MAPKAPK2, MARK4, MCAM, MED1, MED8, MED9, MEF2C, MEN1, MET, MID1, MIOS, MMP9, MOAP1, MOB3A, MOV10, MPP7, MSH2, MYADM, MYC, NCOA2, NCOR2, NDC80, NDE1, NFE2L2, NFKBIA, NHLRC1, NHLRC3, NHS, NKX3-1, NLRP3, NOG, NPM1, NSF, NUP133, NUP210, NUP54, OFD1, OVOL1, OVOL2, PAFAH1B1, PAFAH1B3, PARP9, PDGFB, PEX2, PHF20L1, PHLDA3, PIAS3, PIK3R3, PIP4K2C, PIP5K1C, PKP1, PLEKHA6, PLEKHG5, PLPP2, PLXNA1, POM121, PPP1R12A, PPP2R1B, PPP2R5D, PPRC1, PPTC7, PRKCD, PRKCI, PRKCQ, PROC, PRPF38B, PSMD1, PSMD11, PSMD12, PSMD5, PSMD7, PSME3, PSME4, PTK2B, PTP4A2, PTPN11, PUS7, RANGAP1, RARA, RBM12B, RC3H2, RFX1, RGCC, RHOBTB3, RHOG, RIPK2, RNF111, RNF152, RNF167, RNF41, RPS27A, RRAGA, RUBCN, S100A10, SCAI, SEC24B, SEMA4D, SESN2, SGK1, SGPP2, SIAH2, SIRT1, SLC39A10, SLF2, SLITRK5, SLPI, SMAD3, SMAD4, SMARCC1, SMO, SMURF1, SNW1, SORD, SOX6, SOX7, SOX9, SPATA13, SSB, STAT1, STRADB, SULT2B1, SUPT16H, TAB2, TAF15, TAF4B, TANGO6, TCF7L2, TGFB1, TGFB2, TGFBR2, TGM2, THAP7, TICAM1, TIRAP, TLE3, TLK2, TMC8, TNFRSF10B, TNFRSF1A, TNFSF10, TOPBP1, TOPORS, TP53, TRABD2A, TRAF1, TRAF4, TRAF6, TRAPPC6B, TRIB2, TRIM21, TTBK2, TUBB, TWSG1, TXNIP, UBE2E1, UBE2N, UBE2V2, UBE4B, UBQLN1, UFD1, URB2, USP13, USP5, VBP1, VDAC1, VPS35, VPS37A, VPS72, VRK2, WDR91, WNT4, WNT5A, WNT5B, WSB1, WSB2, WWTR1, YAP1, YME1L1, YOD1, YTHDF2, YWHAG, ZBTB1, ZBTB17, ZFPM1, ZNF281, ZNF287, ZNF358

Column: DataSheet5.xlsx-DEGs_ontology-Unnamed_26
Caption: Click here for additional data file
Genes (320): ACBD5, ACD, ACVR1, ADAM17, ADAM9, ANGEL2, APLP2, ARHGEF16, ARHGEF19, ARHGEF9, ARL14, ATF4, BAZ2A, BBS4, BBS7, BCR, BET1L, BIRC2, BIRC3, BMP7, BRAF, BRMS1, BTRC, CARD10, CAT, CBFA2T3, CBFB, CBLL1, CCT2, CCT3, CCT4, CDK8, CDKN2A, CHMP4C, CHUK, CNOT6L, COG2, COG5, COL1A1, CREB3L2, CREBBP, CRY1, CSNK1E, CSNK1G2, CSNK2A1, CSNK2A2, CSNK2B, CTNNBIP1, CTSD, CTSH, CYLD, DAB2IP, DAG1, DAPK3, DAXX, DDIT3, DDIT4, DESI1, DHDDS, DIS3, DKK1, DNM1L, DSCAM, DSG2, DUSP5, DUSP6, DUSP9, DYNC1H1, DYNC1LI2, DYNLL2, ECT2, EGR4, EHHADH, EMD, EMILIN1, EMP2, EPHA2, EREG, ESCO1, ESPL1, EYA1, FBXO10, FBXW11, FERMT2, FKBP4, FN1, FNBP1, FNIP1, FOS, FOSB, FRS2, FRS3, FSCN1, FTO, FYN, FZD1, FZD4, GAMT, GAPVD1, GATAD2B, GIT1, GTPBP4, HEG1, HELZ2, HEXIM1, HGS, HIP1R, HMGA2, HOOK2, HOXA5, HOXA7, HSPG2, HTATIP2, IFRD2, IGFBP3, IL1A, IL1B, IL1R2, IQCB1, IRAK4, JAG2, KAT7, KDM4A, KDM4D, KIF2C, KIFC1, KLF13, KPNA1, L3MBTL2, LBR, LDOC1, LEMD3, LIF, LIMCH1, LPAR1, MAP2K1, MAP3K4, MAP3K7, MAP4K3, MAPK14, MAPK8IP3, MARK3, MBNL1, MED29, MED9, MEF2A, MEF2C, MEGF8, MEN1, METTL3, MID2, MIF4GD, MLF1, MLST8, MMP9, MOB3C, MOV10, MXRA5, MYC, MYH10, NAA30, NCK2, NDE1, NFE2L2, NOG, NOLC1, NOTCH1, NOTCH2, NRG1, NSMCE3, NUP210, NUP50, NUP54, NUP98, OXSR1, PAFAH1B2, PALLD, PARD3, PARP1, PBX1, PDCD1LG2, PEX2, PHLDA1, PIAS4, PIK3CA, PIM3, PIP4K2B, PLAA, PLEKHA1, PLEKHA3, PLEKHG5, PLEKHG6, PLK1, POLR3A, PPARA, PPARG, PPIF, PPM1A, PPP2R5D, PRKCD, PRKCI, PRKCQ, PRMT5, PROCR, PSMD11, PSMD12, PSMD14, PSMD2, PSMD5, PSMD7, PSME3, PSME4, PTCH1, PTK2, PTK2B, PTK6, PTPN6, PXDN, RAB30, RAB32, RAB35, RAC1, RAN, RAPGEF2, RFX3, RFX5, RHOG, RIPK2, RMI1, RNF111, RNF126, RNF128, RNF44, RPS27A, RPS6KA1, RRAGA, RUNX2, SACK1B, SEC24A, SEC24B, SELENOS, SERPINF2, SFN, SGK1, SGPP1, SH3GL1, SIRT1, SIRT3, SLC4A7, SLFN11, SLITRK5, SMAD2, SMAD3, SMAD4, SMAD6, SMARCC1, SNCA, SNX18, SOX9, SPHK1, SPRR1A, SREBF1, SSB, STARD13, STARD5, STAT3, STK24, SUPT20H, TAB1, TAB3, TAF7, TCP1, TFDP2, TFEB, TFIP11, TGFA, TGFB1, TGFB2, TGFBR1, THAP7, THOC5, TIAM1, TICAM1, TINF2, TLE4, TLN1, TMBIM6, TMC8, TNFRSF10A, TNIP1, TNKS2, TOM1L1, TOPORS, TP53, TP73, TRAF3, TRAF4, TRAPPC10, TRIM21, TRIM33, TTC5, UBE2E2, UNC13B, USP16, VBP1, VCL, VDAC1, VRK2, WDR54, WNT5A, YTHDF2, YTHDF3, YWHAG, YWHAH, ZC3H10, ZFPM1, ZNF14, ZNF169, ZNF19, ZYG11B
